Paper: PMC8136103
Gene lists read by software from the paper's tables and supplementary files (Rummagene). Names were converted to human gene symbols, whatever the organism studied; row order is not kept.

Column: 13073_2021_895_MOESM2_ESM.xlsx-Table_S3-Unnamed_3
Caption: In contrast, RP-5**2**  Additional file 2. Supplementary Table S3
Genes (161): FUBP1, AKT3, CIC, ARID1A, PTEN, KMT2D, ASXL1, RB1, FOXA1, SRSF2, MTOR, CDK4, XPO1, ATM, C12orf56, FOXN2, GLI1, ASXL3, KDM6A, HMCN1, ZFP36L2, KIF1B, CDKN2A, IGF1R, XPC, DDR2, ADD2, ERCC5, CDK12, FAM3D, PTCH1, GPD2, CTCF, MAP3K1, MUTYH, LDLRAD4, KRAS, MET, NOS1, TENM4, MEF2B, CUX1, ROBO1, ERCC3, KCNQ1, AR, TSC2, ABL1, DAXX, BRAF, NEGR1, KIT, KMT2A, MITF, RAF1, FANCB, PIK3CA, EWSR1, BMERB1, NTRK2, FAT1, ATRX, NCOR1, PAX5, FANCM, BRD3, PDE6C, SETBP1, MGA, CEBPA, RASA1, FGFR3, CBL, NFKBIZ, HLA-B, EP300, DICER1, TRPM3, SF3B1, RARA, BARD1, FGFR1, DIS3, MYCN, LRRC7, CYFIP2, TMPRSS2, EGFR, ROS1, FANCD2, PDGFRB, JAK2, H3C2, ARID2, NOTCH2, HLA-C, FH, FLCN, SERINC2, CCND3, PDGFRA, MLH1, KAT6A, POLD1, DDC, RNF43, RBBP8, SLX4, RAD51, SPRED1, BCOR, RICTOR, NF1, ERG, BRCA1, ERBB4, PRDM1, TCF7L2, POLQ, NTRK3, EZH2, WRN, BCL2L1, NSD1, DNMT3A, EXT1, PPP1R13B, KMT2C, ADGRV1, PIP5K1B, SOS1, TET2, SOX2, CIITA, SMC3, BRD4, PRKD2, CDK6, ALK, PRUNE2, ETV5, ARAF, LOXHD1, RREB1, CREBBP, TP53, ZNRF3, USP15, POT1, FHIT, TERT, PBRM1, POLH, SBDS, AXL, SP140, KDR, ARID1B, NCOA2, NKX2-1, ERCC6

Column: 13073_2021_895_MOESM2_ESM.xlsx-Table_S3-Unnamed_8
Caption: In contrast, RP-5**2**  Additional file 2. Supplementary Table S3
Genes (159): FANCD2, KIF1B, BCOR, PRKD2, ERBB4, MTOR, EZH2, CCND3, CDK6, FAT1, CIITA, RB1, KMT2A, KIT, POLH, RBBP8, CDK12, POT1, ASXL1, FGFR3, TCF7L2, LDLRAD4, RREB1, XPC, BRAF, CREBBP, SLX4, ARID1A, NKX2-1, ETV5, SETBP1, PRDM1, MET, NCOR1, FH, CTCF, MGA, ADGRV1, PRUNE2, ARID1B, FUBP1, ERCC5, PBRM1, DDR2, BCL2L1, DAXX, AR, FLCN, RAF1, NTRK3, FAM3D, PIP5K1B, RNF43, BRD4, SERINC2, LRRC7, ZNRF3, MAP3K1, PTEN, TSC2, SF3B1, TET2, C12orf56, ARAF, NOTCH2, FANCB, RAD51, ROBO1, AKT3, POLD1, BMERB1, IGF1R, EXT1, AXL, XPO1, MUTYH, EP300, TMPRSS2, HMCN1, SOX2, WRN, LOXHD1, SMC3, CDK4, ERG, ERCC6, DICER1, BRCA1, TRPM3, PPP1R13B, SRSF2, ATRX, ROS1, ABL1, PTCH1, ASXL3, KRAS, KMT2D, USP15, KDM6A, BRD3, PDGFRB, ALK, CYFIP2, FOXN2, ATM, KAT6A, ADD2, EWSR1, MLH1, SPRED1, PIK3CA, SP140, ZFP36L2, POLQ, ARID2, CBL, TERT, MITF, DIS3, RICTOR, RARA, EGFR, RASA1, CUX1, GPD2, KCNQ1, SBDS, PDE6C, DNMT3A, HLA-B, FOXA1, BARD1, NCOA2, FHIT, MYCN, NSD1, FANCM, NTRK2, NOS1, PAX5, ERCC3, HLA-C, KMT2C, NEGR1, GLI1, CEBPA, KDR, NFKBIZ, CDKN2A, SOS1, PDGFRA, NF1, CIC, FGFR1, DDC, TENM4, TP53, JAK2
